Paper: PMC11521654
Gene lists read by software from the paper's tables and supplementary files (Rummagene). Names were converted to human gene symbols, whatever the organism studied; row order is not kept.

Column: FSN3-12-7331.nxml-TABLE_4-Genes
Genes (10): ERBB2 JAK2 HIF1A SRC TNF CASP3 EGFR AKT1 HSP90AA1 PTGS2
